Paper: PMC12926300
Gene lists read by software from the paper's tables and supplementary files (Rummagene). Names were converted to human gene symbols, whatever the organism studied; row order is not kept.

Column: mmc16.xlsx-Table_S13-Unnamed_7
Genes (1970): A2ML1 A4GALT AASDHPPT ABCA2 ABCA6 ABCB10 ABCB4 ABCG1 ABHD12 ABHD15 ABHD16A ABHD17B ABRAXAS1 ACAD10 ACBD3 ACO1 ACO2 ACOT12 ACSM2B ACTA1 ACTL7A ACTN1 ACTR8 ACVR1B ACVRL1 ADAD2 ADAM33 ADAMTS12 ADAMTS5 ADAMTS7 ADAMTS8 ADCY3 ADD2 ADGRA1 ADGRA3 ADGRF4 ADGRF5 ADGRG5 ADIG ADIRF ADK ADM2 AEBP2 AGER AGPAT1 AGPAT3 AGPAT4 AHSA1 AIP AJAP1 AKAP10 AKR1D1 ALDH2 ALDH3A2 ALDH9A1 ALDOA ALMS1 ALS2 ALX1 AMBRA1 AMFR ANAPC15 ANAPC2 ANGEL2 ANKEF1 ANKIB1 ANKMY1 ANKRD1 ANKRD11 ANKRD13B ANKRD22 ANKRD33 ANKRD52 ANKRD61 ANKRD65 ANKS6 ANKZF1 AOAH AP4E1 AP5B1 APC2 APLNR APOH ARFGAP3 ARGFX ARHGAP1 ARHGAP21 ARHGAP22 ARHGAP31 ARHGAP44 ARHGDIB ARHGEF12 ARHGEF16 ARID2 ARL5C ARMS2 ARNT2 ARPC1A ARSA ARSG ART4 AS3MT ASAP1 ASB7 ASPHD1 ATAD2 ATF6 ATF6B ATG13 ATL2 ATP10D ATP2A3 ATP2B1 ATP5MF-PTCD1 ATP5PB ATP5PO ATP6V1G1 ATP6V1G2 ATPAF2 ATRN ATXN2 ATXN7L1 AXDND1 AZI2 B3GNT4 B4GALNT3 B4GALT2 B4GALT4 BABAM2 BAG6 BAIAP3 BANF2 BBS5 BCAR1 BCAR3 BCDIN3D BCL11A BCL11B BDP1 BEND4 BHMT BIN1 BIRC7 BMP2 BNC2 BNIP2 BNIP3 BORCS7 BRAT1 BRD10 BRF2 BRI3BP BRMS1 BTBD1 BTBD17 BTN2A1 BTN2A2 BTNL2 BUB3 C10orf62 C10orf90 C12orf60 C15orf62 C16orf90 C19orf25 C19orf73 C1D C1QTNF7 C1orf105 C1orf115 C1orf162 C20orf173 C20orf202 C22orf31 C2CD2 C2CD3 C2CD4D C2orf78 C3orf49 C4BPB C4orf51 C6orf15 C6orf47 C7orf33 C8G C8orf44-SGK3 C9orf85 CA7 CABCOCO1 CABP2 CACHD1 CACNB1 CACNG1 CACNG3 CACNG4 CACNG5 CADM2 CALHM3 CALR CAMK2G CAMKMT CAMP CAMSAP2 CAP1 CAPG CAPSL CARD9 CARNMT1 CARNS1 CASP6 CASR CATSPERE CBX1 CBX6 CBY3 CCDC12 CCDC121 CCDC138 CCDC157 CCDC167 CCDC17 CCDC186 CCDC59 CCDC6 CCDC60 CCDC71 CCDC88C CCHCR1 CCL24 CCL28 CCM2 CCNB1 CCND1 CCNL1 CCR1 CCR2 CCR3 CCR4 CCR6 CCRL2 CCT8 CCZ1 CD151 CD200 CD226 CD274 CD2AP CD3E CD5L CD96 CDC27 CDC42EP1 CDH16 CDH22 CDH4 CDH7 CDHR2 CDK1 CDKN2A CDKN2B CDKN2C CDKN3 CDSN CDX1 CEACAM18 CEACAM3 CEACAM6 CEBPZOS CELSR1 CEMIP2 CEND1 CENPO CENPW CEP120 CEP15 CEP250 CEP350 CEP43 CEP44 CEP63 CEP78 CEP89 CERCAM CES2 CES3 CES4A CETN1 CETN3 CFAP157 CFAP20DC CFAP410 CFAP45 CFAP46 CFAP52 CFAP95 CFAP97D1 CFL1 CHAC1 CHADL CHD3 CHD4 CHD7 CHFR CHML CHMP4C CHN2 CHP1 CHP2 CHRM1 CHRM3 CHRM4 CHRNA3 CHRNA4 CHRNA5 CHRNA6 CHRNB1 CHRNB4 CHTOP CHURC1-FNTB CIAO2B CIMAP1B CIMIP2A CIMIP4 CIMIP7 CIPC CKAP5 CLCF1 CLDN17 CLEC12B CLEC17A CLEC2D CLEC5A CLHC1 CLIP2 CLIP3 CLK1 CLPSL1 CLPSL2 CLPTM1L CLU CLUH CLUL1 CMC1 CMSS1 CMTM6 CMYA5 CNIH1 CNNM2 CNPY2 CNPY3 CNTN3 CNTN6 CNTNAP3 CNTROB COA4 COIL COL20A1 COL28A1 COL9A1 COLEC12 COLQ COMMD10 COMMD3 COMMD7 COPS2 COPS5 COQ10A COQ10B CORO1B CORO1C CORO6 COX14 COX4I1 COXFA4 COXFA4L3 CPLANE2 CPN2 CPO CRACR2B CRB2 CRH CRHR2 CRISPLD1 CRTAM CRYAA CRYGC CRYL1 CS CSDC2 CSF2 CSK CSNK1E CSNK2B CST3 CST5 CSTB CSTF3 CTAGE9 CTC1 CTDSPL2 CTNNBIP1 CTSC CTSG CTSL CTSW CUBN CUEDC2 CWF19L2 CYB5D1 CYLD CYP17A1 CYP1A2 CYP2A7 CYP2C18 CYP2C19 CYP2C9 CYP4B1 CYP4F12 CYP7A1 CYP8B1 CYTH3 CZIB DAB2IP DACT2 DAOA DAPL1 DAXX DCAF5 DCDC2C DCHS2 DCTD DCUN1D5 DDAH2 DDC DDR1 DDTL DDX39B DDX55 DEFB108B DEFB118 DEFB119 DEFB121 DEFB123 DERL1 DGKH DHDDS DHRS7B DHTKD1 DIABLO DIP2C DIXDC1 DKK2 DLGAP4 DMGDH DMRTA1 DMRTC2 DMXL2 DNA2 DNAAF9 DNAH6 DNAH7 DNAI7 DNAJB13 DNAJB7 DNAJC17 DNAJC5B DNALI1 DNASE1 DNASE2B DNLZ DNM2 DNM3 DNTTIP2 DOC2A DPF2 DPH7 DPY19L4 DPYD DRC3 DRD2 DRG2 DSEL DSP DTWD1 DTX2 DUOX2 DUSP12 DUSP15 DUSP3 DYNC1H1 DYNC1LI2 DYNC2H1 DYNC2I2 DYNLRB1 DYRK1A EAF1 EAPP ECH1 EDRF1 EEF1A2 EEF1E1 EEFSEC EEIG2 EFCAB9 EFTUD2 EGF EGFL8 EHBP1L1 EHHADH EIF2AK1 EIF2B4 EIF3D EIF3J EIF4A1 EIF4B EIF4E1B EIF5AL1 ELMOD2 ELMOD3 ELOVL3 ELP4 ELP6 EMILIN3 ENOSF1 ENPP2 ENTPD8 ENTR1 EP300 EPC2 EPHB6 EPYC ERBB3 ERBIN ERGIC1 ERP29 ERV3-1 ESRRG ETFA ETFRF1 ETNPPL ETV5 EXD2 EXD3 EXOSC9 EXTL2 F2 FA2H FAAP24 FADS1 FADS2 FAHD1 FAM107B FAM110A FAM149A FAM20C FAM217B FAM219A FAM227B FAM234B FAM25A FANCI FANCM FAP FASTKD1 FASTKD5 FBH1 FBRSL1 FBXO36 FBXO7 FBXW8 FCF1 FCHO2 FCN2 FCRL5 FER1L6 FERMT2 FFAR4 FGF10 FGF11 FGF7 FHIP2B FIBP FIGN FILIP1L FIMP1 FIRRM FKBP15 FKBP3 FLT3LG FMO1 FMO4 FMO5 FN1 FNDC4 FNTB FOCAD FOSL1 FOXJ3 FOXN4 FOXP1 FRAT1 FRAT2 FRMPD2 FSD2 FSTL1 FTL FUBP1 FUCA2 FXR2 GABBR1 GADD45G GADL1 GALK2 GALM GALNT18 GALNT7 GALR1 GAN GAPVD1 GAREM2 GATA2 GBA2 GBF1 GBP2 GBP4 GCKR GCM1 GCM2 GDAP1 GDAP2 GDF7 GDPD1 GDPD5 GFAP GFI1B GGA3 GGT1 GGTLC1 GHITM GID4 GIGYF2 GINS1 GIT1 GJA5 GJB2 GJB4 GLRX3 GMEB1 GMFB GNAI1 GNG12 GNG7 GNL2 GNRH2 GNS GOLGA3 GOLM2 GPAM GPANK1 GPATCH2 GPBP1L1 GPHRB GPN1 GPR107 GPR142 GPR150 GPR160 GPR180 GPR6 GPR65 GPRC5D GPRIN1 GPSM3 GRK7 GRM1 GRPEL1 GSC GSDMC GSE1 GSG1 GSTM1 GSTM2 GSTT2 GSTT2B GTF2F2 GTF2H1 GTF3A GTF3C2 GTSF1 GUCA2A GUSB H1-4 H1-5 H2AC11 H2AC14 H2AC16 H2AC7 H2BC13 H2BC15 H2BC5 H3C11 H3C12 H4C1 H4C11 H4C12 H4C3 H4C5 H4C6 H4C8 H6PD HACD4 HADHA HADHB HARBI1 HAT1 HBA2 HBG2 HBS1L HDAC7 HDDC2 HDGFL1 HEBP1 HECTD4 HELLS HELQ HELZ HENMT1 HERPUD2 HEXB HFM1 HIF1A HINT1 HIPK3 HLA-A HLA-B HLA-C HLA-DOB HLA-DQA1 HLA-DQA2 HLA-DQB1 HLA-DQB2 HLA-DRA HLA-DRB1 HLA-E HLA-F HMGB2 HMGB4 HMGCS1 HMGN2 HMX1 HMX2 HNF4A HNRNPA2B1 HNRNPL HORMAD2 HR HS3ST1 HSD17B12 HSD17B13 HSF5 HSH2D HSPA1A HSPA1L HSPD1 HSPH1 HTR1B HTR5A HTR7 HUS1B HYCC2 HYKK ICOSLG IDO2 IER3 IER5 IFI30 IFIH1 IFNA16 IFNAR1 IFNW1 IFT172 IFT38 IGFL1 IKZF1 IL16 IL17A IL17F IL17RE IL18RAP IL20RB IL23A IL2RA IL37 IL7R ILDR2 IMMP1L IMP4 IMPA1 IMPG1 ING3 INMT INO80 INPP5E INSL4 INTS3 IQSEC3 IRAK1BP1 IREB2 IRF4 ISL1 ISM1 ITCH ITGA5 ITGA7 ITIH1 IVL JADE2 JAGN1 JPH1 JTB KAT5 KBTBD3 KCNA4 KCNAB2 KCNAB3 KCNC4 KCNE3 KCNH2 KCNH5 KCNJ12 KCNJ13 KCNJ4 KCNK13 KCNT1 KCTD14 KCTD3 KCTD7 KDELR2 KDM1B KDM7A KDR KHSRP KIAA0753 KIF19 KIF3C KIF5B KIF9 KIR2DL3 KLF1 KLF2 KLHDC10 KLHL18 KLHL24 KLHL27 KLHL32 KLHL33 KLHL6 KLLN KLRF1 KPNA1 KRAS KREMEN2 KRI1 KRIT1 KRT10 KRT14 KRT33A KRT33B KRT39 KRT40 KRT74 KRT80 KRT85 KRTAP4-5 KRTAP9-2 KRTCAP3 KY KYAT1 L3MBTL2 LAIR1 LAMC3 LAMTOR1 LCORL LDHC LDLRAP1 LGALS4 LGALS9B LGI2 LHFPL2 LILRA5 LIN7A LIN7B LIN7C LIPC LIPG LMAN1L LMAN2 LMNA LMO3 LMO4 LOXL4 LPIN3 LPP LPXN LRATD2 LRBA LRP8 LRRC18 LRRC61 LRRC8A LRRN2 LRRN3 LRTOMT LSM4 LSM6 LST1 LTA LTBP3 LTN1 LVRN LY6G5B LY6G5C LY75 LY75-CD302 LY96 LYAR LYPD4 LYRM7 LYSET MAB21L2 MACIR MAFA MAFF MAGEF1 MAGI1 MAGI3 MAGOH MAP1LC3A MAP1LC3B MAP2K2 MAP3K11 MAP3K13 MAP3K9 MAP4K1 MAP4K4 MAP6 MAPK7 MAPRE1 MARCKS MAST2 MAT2B MAX MBD3 MBD3L1 MBNL2 MBOAT7 MCAT MCCD1 MCHR1 MCHR2 MCUB MDFIC MDM4 MED31 MEF2C MEIOB METRNL METTL25 METTL27 METTL6 MEX3A MFF MGAT5B MGLL MICA MICAL2 MICB MIF4GD MINDY3 MINDY4 MIS18BP1 MKLN1 MLPH MLXIPL MMRN1 MOB1A MOG MOGAT1 MOGAT2 MORF4L1 MORN2 MOV10 MPHOSPH8 MPO MPV17 MPZL1 MRGPRX1 MROH2A MROH9 MRPL20 MRPL3 MRPL48 MRPS12 MRPS15 MRPS18C MRPS27 MRPS30 MRPS7 MRRF MRTFA MS4A12 MS4A4E MSH6 MTFR1 MTIF2 MTMR12 MTMR2 MTMR3 MTMR4 MTNAP1 MTTP MUC16 MUC19 MUC22 MUC5B MUCL3 MUS81 MVB12B MXD3 MXRA8 MYADM MYBL1 MYO15A MYOM2 MYRIP N4BP2L2 NAA25 NAA38 NAB1 NABP2 NACAD NAE1 NAGK NANP NASP NAT14 NCAPG NCAPH2 NCEH1 NCK1 NCK2 NCKAP1L NCKAP5L NCLN NCOA1 NCR3 NDOR1 NDST2 NDST3 NDUFA10 NDUFA13 NDUFAF8 NDUFB3 NDUFB6 NDUFC1 NECAB1 NEDD4L NEK10 NEK11 NELFB NET1 NEU1 NEU2 NEXN NFE2L1 NFIB NFKB2 NFKBIL1 NFYC NGEF NHLRC4 NID1 NIM1K NINL NIPAL3 NKAIN4 NKAPL NKIRAS2 NKX6-3 NLGN2 NMBR NMI NNT NOA1 NOLC1 NOP2 NOS1 NOS1AP NOTCH1 NOX4 NOXA1 NOXRED1 NPM1 NPR1 NPY NR1I3 NRBP1 NSD1 NSL1 NSMF NT5C2 NTNG1 NTPCR NTRK1 NUDT18 NUDT21 NUMA1 NUP133 NUP85 NYAP2 NYNRIN OAZ2 OCM2 ODR4 OLFM3 OLFML1 OLIG1 ONECUT3 OOSP1 OPRD1 OPRK1 OR10A6 OR10Q1 OR10W1 OR13C3 OR13F1 OR14I1 OR1M1 OR1Q1 OR1S1 OR1S2 OR2A4 OR2B2 OR2B6 OR2H2 OR2J1 OR2J3 OR2S2 OR2Z1 OR4A5 OR4K17 OR51B2 OR51I2 OR51M1 OR52N2 OR52N4 OR52N5 OR56A3 OR5AU1 OR5B17 OR5B2 OR5B3 OR5H1 OR5H14 OR5K4 OR6B2 OR6Y1 OR7C1 OR7G1 OR8A1 OR8D2 OR9Q2 ORM2 OSBPL3 OSCP1 OSER1 OSGEP OSTF1 OTOGL OTOP1 OTUD7A OVOL1 P4HA2 PAAF1 PABPC4 PACSIN2 PAIP1 PAIP2 PAN2 PANK1 PAQR4 PARG PARP4 PATL2 PAX6 PAXIP1 PBX2 PCARE PCDH1 PCDH10 PCDH20 PCDH9 PCK1 PCNP PCNX3 PCSK9 PDCD10 PDCD1LG2 PDCD2 PDE4D PDE7A PDE8A PDE8B PDGFC PDP2 PDXK PELP1 PENK PFKL PGAP4 PGBD1 PGM1 PHACTR4 PHC3 PHETA1 PHF12 PHF14 PHF5A PHIP PHYHIP PHYHIPL PIGB PIGG PIGU PIK3R2 PIK3R3 PIK3R6 PIM1 PIP4K2A PITX3 PKP2 PLA2G12A PLA2G2D PLAC8 PLCG1 PLCH1 PLEKHA6 PLEKHG2 PLEKHG3 PLPPR5 PLXNC1 PMAIP1 PMEPA1 PMPCA PNLIP PNLIPRP1 PNOC PNPLA3 PNPO POFUT4 POGLUT2 POLE4 POLG POLR2A POLR2B POLR2L POLR3D POLR3G POLR3H POM121C PON2 POTEJ POU2AF3 POU2F1 POU2F3 PPIB PPID PPM1E PPM1G PPM1K PPM1M PPP1CA PPP1R12B PPP1R12C PPP1R13B PPP1R15A PPP1R18 PPP1R3A PPP1R3D PPP2CA PPP2R2B PPP4C PPP4R4 PPRC1 PPT1 PPT2 PRAG1 PRB3 PRB4 PRDM12 PRDM2 PRDX2 PRELID1 PRELID3A PRELP PREX1 PRG4 PRICKLE1 PRKAA1 PRKCB PRKD3 PRKG2 PRKRIP1 PRLR PRM1 PROX1 PRPF38A PRR11 PRR4 PRRC2A PRSS1 PRSS12 PRSS16 PRSS48 PRTN3 PSCA PSD PSEN1 PSG3 PSG8 PSMB9 PSMD7 PSORS1C1 PSORS1C2 PSPC1 PTCD1 PTCHD4 PTDSS1 PTGER4 PTGES PTH1R PTPN11 PTPN18 PTPN21 PTPN23 PTPRB PTPRZ1 PTRH1 PTRHD1 PTX3 PUM2 PVALB PYGB PYROXD2 QRFPR R3HDML RAB12 RAB20 RAB24 RAB42 RAB6A RAB8A RABGAP1 RABGEF1 RAD51C RAF1 RAI14 RALGDS RANBP17 RANBP2 RANBP6 RANGAP1 RANGRF RARG RARRES1 RARS1 RASGRF1 RASSF2 RASSF3 RASSF7 RASSF8 RAX RBCK1 RBM25 RBM27 RBMXL2 RBX1 RCAN3 RCBTB1 RCC1 RCN1 RDH13 RDH14 REC8 REPIN1 RETSAT REV3L RFC5 RFNG RFPL1 RFTN1 RGP1 RGS1 RHBDD2 RHBDD3 RHBDL2 RHNO1 RHOG RHOJ RHPN1 RIGI RIMS1 RIMS3 RIN1 RINL RIPOR3 RLIG1 RNASE8 RNASEH1 RNASEH2C RNASET2 RNF11 RNF111 RNF125 RNF139 RNF14 RNF150 RNF20 RNF207 RNF216 RNF224 RNF24 RNF39 RNF5 RNFT2 RNPEPL1 ROGDI RPH3AL RPL13 RPL13A RPL37 RPL37A RPP30 RPRD1B RPS11 RPS27A RPS3A RPS6KA2 RRP1 RSL24D1 RSPO1 RSPO4 RWDD2B S100A1 S100A13 S100A14 S100A16 S100A9 S1PR4 S1PR5 SALL1 SALL3 SALL4 SAMD15 SAMD5 SAXO6 SBF1 SBNO1 SCAF11 SCAMP1 SCAND3 SCAP SCG3 SCGB1D1 SCGN SCN11A SCN1B SCYL1 SCYL3 SDCCAG8 SDHAF1 SDHD SDR16C5 SDSL SEC16B SEC24C SECISBP2L SELENBP1 SELENOK SELL SEMA3A SEMA6D SENP3 SEPHS1 SEPTIN4 SERGEF SERPINA10 SERPINH1 SETD2 SETD3 SEZ6 SF3A1 SFN SFTA2 SFXN4 SGCZ SGPP1 SH2D2A SH2D4A SH3D19 SHBG SHH SHKBP1 SHPK SHPRH SIGLEC6 SIN3A SIX4 SKA2 SKA3 SKOR2 SLAMF7 SLC10A7 SLC12A7 SLC13A5 SLC15A2 SLC16A10 SLC16A13 SLC1A6 SLC22A10 SLC22A25 SLC22A31 SLC22A6 SLC22A9 SLC24A4 SLC25A12 SLC25A13 SLC25A17 SLC25A19 SLC25A23 SLC25A33 SLC25A41 SLC27A3 SLC28A2 SLC29A2 SLC30A9 SLC33A2 SLC34A1 SLC34A3 SLC35G2 SLC35G6 SLC38A11 SLC39A5 SLC47A2 SLC4A11 SLC4A1AP SLC5A12 SLC60A1 SLC60A2 SLC68A1 SLC6A11 SLC6A12 SLC6A7 SLC8A3 SLFN14 SLX4 SLX4IP SMC5 SMG8 SMG9 SMIM15 SMIM20 SMTN SMURF1 SMYD2 SNAI3 SNAPC4 SNCB SNIP1 SNORC SNRNP48 SNRPD3 SNRPE SNU13 SNX10 SNX11 SNX17 SNX31 SNX32 SNX6 SOHLH1 SORD SORL1 SOST SPATA19 SPATA31D1 SPATA31H1 SPATS2 SPCS3 SPDL1 SPG11 SPG7 SPICE1 SPIDR SPIRE1 SPMIP6 SPOCD1 SPPL2A SPPL3 SPRR1A SPRR1B SPRR2D SPRR3 SPSB4 SPTBN1 SRBD1 SRFBP1 SRL SRRM1 SRRM4 SSNA1 SSTR5 ST14 ST3GAL2 ST3GAL4 ST3GAL5 ST6GAL2 ST7 STAT2 STEAP4 STING1 STK32B STPG1 STRBP SUCO SUFU SUPT7L SUSD1 SYCP2L SYNDIG1 SYT12 TAB2 TACC1 TACR1 TADA2B TAF12 TAF2 TAFA2 TAGLN3 TAP1 TAPBPL TAS2R14 TAS2R19 TAS2R30 TAS2R31 TAS2R42 TAS2R46 TATDN1 TATDN3 TAX1BP1 TBC1D10A TBC1D10C TBC1D12 TBC1D30 TBL1XR1 TBP TBPL1 TBX15 TCAF2 TCF20 TCF25 TCF7L1 TCL1B TCN2 TCOF1 TCP10L TCP11L1 TCTN2 TDRD1 TDRD12 TEF TENM4 TENT2 TENT4A TEPSIN TERB1 TERB2 TERF1 TERT TET2 TEX14 TFDP1 TFRC TGFBI TGFBR2 TGOLN2 THAP12 THEM5 THNSL1 THOC1 THOC7 TIAL1 TICAM1 TICAM2 TIMP2 TLCD3B TLNRD1 TLR1 TLR10 TLR3 TM4SF20 TM4SF4 TMC1 TMC4 TMC5 TMC8 TMED2 TMED7 TMED7-TICAM2 TMEM11 TMEM121B TMEM156 TMEM163 TMEM181 TMEM201 TMEM209 TMEM218 TMEM236 TMEM242 TMEM258 TMEM268 TMEM270 TMEM41A TMEM69 TMEM70 TMOD2 TMPRSS11B TMT1B TNF TNFRSF10C TNFRSF13C TNFRSF1A TNFSF15 TNFSF8 TNNC2 TNNT1 TNR TNS4 TNXB TOB2 TOM1L2 TOP1 TOP1MT TOP2B TOR1AIP1 TOR1AIP2 TPD52L1 TPH1 TPMT TPPP TPR TPRN TPTE2 TRAF3 TRAF3IP2 TRAFD1 TRAP1 TRAPPC12 TRDN TRIM10 TRIM2 TRIM21 TRIM26 TRIM27 TRIM28 TRIM31 TRIM35 TRIM38 TRIM6-TRIM34 TRIM67 TRIM8 TRIO TRIP12 TRIP4 TRMT10B TRMT10C TRMU TRNAU1AP TRNT1 TRPV4 TSKU TSLP TSNARE1 TSPAN12 TSPAN14 TSPAN17 TSPAN32 TSPAN8 TSR3 TSSK2 TSSK6 TSTD1 TTC12 TTC16 TTC33 TTC39A TTLL9 TUBA3D TUBAL3 TULP3 TXNDC17 TXNDC2 TXNRD2 TYMS TYW2 UBAP1 UBASH3A UBD UBE2T UBE3A UBN1 UBOX5 UBR3 UBXN2B UCP1 UCP2 UCP3 UFM1 UHMK1 UNC5B UNC93A UPK2 UQCR11 USF1 USP14 USP16 USP24 USP29 USP31 USP36 USP42 USP44 VAMP1 VANGL1 VAPA VARS2 VASP VAV1 VCF1 VEPH1 VIM VIPAS39 VMA22 VPS13B VPS18 VPS33A VRK3 VSIG10 VSIG8 VTA1 VTI1A VWA1 VWA2 VWA5A VWA7 WDR27 WDR3 WDR31 WDR36 WDR5B WDR7 WDR72 WDR75 WDR77 WDR90 WEE1 WFS1 WLS WSB2 XCL1 XCL2 XKR4 XPNPEP3 XXYLT1 YJEFN3 YPEL3 YTHDF1 YTHDF2 YWHAB ZBTB20 ZBTB21 ZBTB26 ZBTB4 ZBTB42 ZBTB45 ZBTB46 ZC3H7B ZCWPW2 ZDHHC22 ZDHHC3 ZFAND1 ZFAND3 ZFHX3 ZFP36L1 ZFP57 ZFP91 ZFYVE21 ZHX3 ZIC5 ZIM3 ZKSCAN2 ZKSCAN3 ZKSCAN4 ZKSCAN8 ZMYM5 ZMYND15 ZMYND19 ZNF14 ZNF141 ZNF154 ZNF165 ZNF174 ZNF208 ZNF24 ZNF257 ZNF311 ZNF329 ZNF333 ZNF350 ZNF354C ZNF385B ZNF396 ZNF430 ZNF431 ZNF467 ZNF488 ZNF512 ZNF513 ZNF558 ZNF597 ZNF600 ZNF609 ZNF615 ZNF671 ZNF677 ZNF679 ZNF704 ZNF714 ZNF726 ZNF74 ZNF746 ZNF770 ZNF775 ZNF776 ZNF777 ZNF789 ZNF79 ZNF98 ZNRD2 ZNRF4 ZRANB2 ZSCAN1 ZSCAN12 ZSCAN16 ZSCAN18 ZSCAN23 ZSCAN31 ZSCAN9 ZUP1 ZYG11B
